Gene lists read by software from the paper's tables and supplementary files (Rummagene). Names were converted to human gene symbols, whatever the organism studied; row order is not kept.

Genes (5): ALDOC, ENO2, HK1, PGAM1, TPI1
Column: fncel-09-00180.nxml--Enzyme
Caption: Table **2**  Chronic treatment of neuronal, astrocyte, and oligodendrocyte cellsHT22 cells (neurons)HK1ALDOCENO2PGKPGAM1TPI1321N1 cells (astrocytes)MO3.13 oligodendrocytes

Paper: PMC4429244
